Gene lists read by software from the paper's tables and supplementary files (Rummagene). Names were converted to human gene symbols, whatever the organism studied; row order is not kept.

Genes (11): MAPK1, CASP8, TNFSF10, TNF, FADD, TNFRSF10A, TNFRSF25, TNFSF12, CASP3, TRADD, FAS
Column: DataSheet1.docx-0-Genes_of_Apoptosis

Genes (8): ISG15, IFITM1, IRF7, IFIT3, RSAD2, MX1, IFIT1, MX2
Column: DataSheet1.docx-0-Genes_of_IFN_response

Genes (14): LGALS9, FAS, PML, CASP8, IP6K2, DAPK1, RNASEL, XAF1, CASP4, IRF1, TNFSF10, DAPK2, OAS1, EIF2AK2
Column: DataSheet1.docx-0-Genes_of_IFN-apoptosis

Genes (10): IRF4, KLF4, NFIL3, NR4A1, BAG6, FUT7, PRDM1, PTPN22, ZBTB7B, IKZF2
Column: DataSheet1.docx-1-Defined_markers_of_cell_exhaustion

Genes (85): SLC3A2, PSMB10, GIMAP1, RGS2, CST7, CD160, PSME1, MXD4, PRKCH, CD8A, CD164, HCST, HSPA5, STK17B, PLAAT3, LRRK1, TNFRSF1B, PDCD1, FASLG, CD7, ADAM19, AKNA, ITPKB, DUSP2, CD3E, PTGER4, ISG15, CCL5, EFHD2, RGS3, PSMB8, SIPA1, KIAA1671, ENTREP3, SH2D2A, TAPBPL, GIMAP6, PFDN5, GZMB, CXCR6, ARMC7, BCL2A1, TAP2, TOX, CD3G, PTPN18, CCL4, FYN, SHISA5, GZMA, GIMAP7, DTX1, HLA-A, NR4A2, LAX1, PTPN22, VMP1, RUNX3, UCP2, PLAC8, EIF4A2, ITK, CD27, GZMK, CD82, GRAMD1A, GLRX, ZBP1, ID2, CBX4, STAT1, IL21R, FOXN3, IFIT3, MBNL1, PRDX5, GNG2, ARL6IP1, DAPK2, ABI3, ARHGAP9, TAPBP, RGS1, RTP4, CCL3
Column: DataSheet1.docx-2-Genes_of_cell_exhaustion_response

Genes (7): LAG3, CTLA4, KLRG1, TIGIT, BTLA, CD80, CD200
Column: DataSheet1.docx-2-Defined_markers_of_cell_exhaustion

Genes (201): MSR1, ATP2B1, AQP9, MEP1A, CCL20, ABI1, LCK, OSM, SELL, MYC, TAPBP, NPFFR2, SCARF1, ACVR2A, TACR3, KLF6, TLR1, EMP3, KIF1B, EDN1, BEST1, SCN1B, NAMPT, HPN, IL12B, CSF1, MEFV, NMI, LTA, SELENOS, PROK2, ADRM1, ATP2A2, STAB1, SLC7A2, IL4R, APLNR, SGMS2, P2RX7, PTGIR, HBEGF, MARCO, RHOG, TPBG, CXCL11, TNFSF15, RTP4, NDP, IL10RA, CXCL9, ICAM1, HAS2, CCL17, SLC11A2, ADORA2B, ICOSLG, ICAM4, CCRL2, CCL5, PTGER2, INHBA, GPC3, IL2RB, TNFSF14, SELE, CX3CL1, CXCL10, RGS1, IRF1, OLR1, TNFRSF9, CCL7, GNA15, HIF1A, GCH1, NFKB1, RASGRP1, TNFSF9, PLAUR, BDKRB1, LCP2, RIPK2, CYBB, IL15, CCL2, KCNMB2, OPRK1, LPAR1, NFKBIA, SEMA4D, HRH1, CALCRL, RELA, SLC1A2, IL1R1, IL10, CXCR6, CCL22, CD70, CD40, IL15RA, CHST2, IL1B, SLAMF1, FPR1, SLC28A2, IL18RAP, PDPN, SRI, ITGB8, FZD5, CD82, ROS1, EREG, ADGRE1, LIF, GPR132, EIF2AK2, NMUR1, NOD2, CD55, DCBLD2, MMP14, PTPRE, TNFAIP6, TLR3, PDE4B, EBI3, IFNAR1, ITGA5, ADM, GNAI3, PVR, KCNJ2, TACR1, RGS16, CCR7, CDKN1A, CD48, C3AR1, SERPINE1, TIMP1, VIP, AHR, CSF3, IFITM1, AXL, CCL24, SPHK1, SLC31A1, LY6E, CSF3R, CLEC5A, TNFRSF1B, RAF1, F3, PCDH7, ITGB3, MXD1, TNFSF10, MET, SLC7A1, CXCL8, LYN, IL1A, IRF7, PIK3R5, LDLR, CXCL6, IFNGR2, BST2, PTGER4, P2RX4, IRAK2, IL6, IL18, TLR2, CMKLR1, ACVR1B, ABCA1, P2RY2, IL7R, CD69, LAMP3, GP1BA, RNF144B, ATP2C1, GABBR1, SLC31A2, NLRP3, IL18R1, BTG2, GPR183, OSMR, C5AR1, CD14, KCNA3, SLC4A4, PSEN1, PTAFR, FFAR2
Column: DataSheet1.docx-3-Inflammatory_scores

Genes (142): IL12A, FGF9, XCL2, CCL18, IL1A, INHBE, FGF18, IFNL1, IL20, FGF22, VEGFC, IL6, TNFSF13B, PDGFA, CCL11, BMP4, CD40LG, TNF, TNFSF4, CCL27, IL12RB1, CERS1, IL1B, CSF1, TNFSF8, IGF1, IL5, TNFSF10, IFNB1, TAFA2, TGFA, CXCL6, CD70, GH1, TAFA1, TNFSF14, TXLNA, IL23A, CCL19, IL22, IFNA1, CXCL3, IL21, IL15, CCL16, IL12RB2, XCL1, IL18, FGF11, SCYL1, FGF2, CXCL9, SCYL3, IL2RA, FGF23, BMP7, CCL4L2, IL18R1, PDGFB, OSM, VEGFA, IL1RN, FGF19, GDF15, HGF, GDF7, CXCL16, TNFSF11, CXCL2, CCL28, CXCL5, BMP3, IL27, CCL7, HBEGF, CSF3, TNFSF12, IL4, IFNG, CCL8, IL26, CCL3, IL33, GDF9, CCL23, CCL4, VEGFB, IL32, IL16, PDGFC, AMH, SPP1, CXCL8, IL23R, IFNA2, IL24, PDGFD, FASLG, IL7, TGFB1, LTB, TNFSF9, TSC1, EDA, CLCF1, CXCL10, LIF, LTA, CXCL1, GDF11, FGF13, IL17C, IFNW1, TGFB3, GDF10, MIF, TSLP, TPO, IL10, PPBP, BMP8B, PF4, TGFB2, IL13, CCL20, TNFSF13, CCL3L1, CCL22, CXCL11, FGF7, CCL25, IL2, CXCL12, INHBA, EBI3, CCL17, SCYL2, PF4V1, BMP6, CSF2, CCL5, CCL2
Column: DataSheet1.docx-3-Cytokine_scores

Genes (13): KIR2DS4, KIR2DS5, ITGAL, ITGB2, KLRC3, NCR3, KLRK1, NCR1, KIR2DS1, KIR2DS2, KIR2DS3, KLRC2, NCR2
Column: DataSheet1.docx-4-Genes_of_activating_receptors

Genes (8): KLRC1, KIR2DL4, KLRD1, KIR3DL1, KIR2DL1, KIR2DL3, KIR2DL2, KIR3DL2
Column: DataSheet1.docx-4-Genes_of_inhibitory_receptors

Genes (42): ITGB2, FOS, ITGAL, HLA-E, MAP2K3, MAPK1, MAP3K1, IFNG, ICAM2, KLRD1, GRB2, PRKCE, ICAM1, VAV1, MAPK13, SOS1, RAF1, LYN, FASLG, HRAS, SOS2, ITGB1, ITGA4, PAK1, MAPK12, MAPK11, PXN, PTK2B, ATF2, MAPK14, MAP2K1, MAPK3, ITGAM, PTPN11, RAC1, CXCL8, MAP2K2, FN1, KLRC1, ICAM3, VCAM1, PTPN6
Column: DataSheet1.docx-4-Genes_of_cytotoxicity

Paper: PMC11543420
